Paper: PMC4260519
Gene lists read by software from the paper's tables and supplementary files (Rummagene). Names were converted to human gene symbols, whatever the organism studied; row order is not kept.

Column: fmicb-05-00673.nxml--Gene
Caption: Table **1**  Primers used for testing expression levels of specific genes by real time PCRG6PDIFNγIL12AIL4IL5TLR5
Genes (5): G6PD, IL12A, IL4, IL5, TLR5
